Gene lists read by software from the paper's tables and supplementary files (Rummagene). Names were converted to human gene symbols, whatever the organism studied; row order is not kept.

Genes (5): CCL2, GAPDH, GFAP, IL6, LCN2
Column: biomedicines-10-03048.pdf-0-Genes

Paper: PMC9775228
